Paper: PMC10897627
Gene lists read by software from the paper's tables and supplementary files (Rummagene). Names were converted to human gene symbols, whatever the organism studied; row order is not kept.

Column: mmc1.pdf-0-KDM6B; mmc6.pdf-43-KDM6B
Genes (47): HLA-B BIRC6 YEATS2 PTPN13 JAK3 MEF2A MSH2 ITPR3 JMY SETBP1 CIC NF1 REV3L PLCG1 APC SETD2 SOCS1 PDCD1 CREBBP JAK1 CIITA CD58 TSC2 JAK2 CHEK2 TRRAP IKBKB KMT2A BCOR STAT3 SETD1B CDKN2A TAL1 VAV1 MGA ATM MSH6 YTHDF2 EP300 PTPRC PTPRD MSH3 BIRC3 HLA-A APC2 TP53 ZEB1

Column: mmc2.xlsx-Table_S1-Unnamed_9
Genes (82): PMS1 PTPN13 JAK1 PTEN ATM HLA-A TRRAP VAV1 TET1 STAT5B MTOR APC REV3L PLCG1 FYN SETD2 NOTCH2 ITPR3 APC2 BIRC3 BCOR STAT3 NCOR2 YEATS2 SETD1B PHLPP1 CD58 SPEN MSH6 PLCG2 SOCS1 MSH3 MGA TET3 MSH2 SALL3 KMT2C HLA-B CIC PDCD1 ARID1B JMY ASXL3 JAK2 ARID2 LRP1B NF1 IDH2 BIRC6 SMARCA2 KDM6B RHOA PIK3R1 CHD8 JAK3 MEF2A ITPKB KMT2D CIITA CHEK2 KMT2A PTPRC NOTCH1 CDKN2A YTHDF2 IKBKB TP53 ARID1A ZEB1 EP300 NOTCH3 TSC2 CREBBP SETBP1 PTPRD TET2 CARD11 TAL1 CCND3 DNMT3A PTPRS SMARCA4

Column: mmc5.xlsx-Table_S7-Unnamed_1
Genes (22): FYN CCR7 CDH5 ARG1 PDGFRA IL17A IFNG IFI35 COL1A1 CREBBP CXCL13 MCM6 CHI3L2 CCL4 HIF1A JAM3 MS4A1 CCR8 CTLA4 CFLAR ASB2 TIMP1

Column: mmc5.xlsx-Table_S7-Unnamed_2
Genes (24): SH2D2A IL17RA LTA IP6K2 HAVCR2 PGF CD163 NOS2 PPP1R13B IL6 CTLA4 ACTA2 SPPL2B MMP2 AURKB CXCR5 EP300 CSRP2 EGF COL3A1 TIMP2 CXCL13 TCL1A TNF

Column: mmc5.xlsx-Table_S7-Unnamed_3
Genes (24): PSME1 CXCL12 HIF1A OAS1 LGALS1 CD274 PDGFC ESCO2 MMP2 IKZF2 EGFR CD40 TNFSF13B LGALS7 BIRC3 PPARG DAPK1 MS4A1 MYO7A ICAM1 FLT4 APBB2 CCR6 RORC

Column: mmc5.xlsx-Table_S7-Unnamed_4
Genes (23): PDPN TEK IKZF4 NSMAF SAMHD1 IL1B IL6 FN1 PSME2 CHGB HRAS NT5E CTNNA1 DOK5 CA9 MIF MMP7 CCNB1 TCL1A MMP9 CCL20 DLC1 PDCD1

Column: mmc5.xlsx-Table_S7-Unnamed_5
Genes (21): BCAR1 IL12RB2 MYO7A VTN VIM BTLA CXCL8 FOXP3 LRP1 PSME3 USP2 AURKA HLA-DOB CXADR VEGFC KRAS TYK2 CA9 DNAJC12 VEGFA TREM2

Column: mmc5.xlsx-Table_S7-Unnamed_6
Genes (21): PDPN IL22 MKI67 HSPA8 CD248 APBB2 CXCL8 IL10 COL1A2 EPAS1 DUSP6 KPNB1 PIK3CB MZB1 ICA1 TAB2 MSR1 PNOC FLT4 TIGIT NRAS

Column: mmc5.xlsx-Table_S7-Unnamed_7
Genes (20): CCND1 MRC1 VWF HEY1 CYBA HSPA1A CD38 RAF1 S100A4 GNAI1 CCL21 TNFRSF18 THY1 PDCD1LG2 COL4A1 TRAF1 HIF3A OAS3 APOD IL10

Column: mmc5.xlsx-Table_S7-Unnamed_8
Genes (18): TNFRSF17 MRC1 FOXC2 MAP2K1 LAMP3 CDK5R1 LAG3 OAS2 CD19 FAP CCNE1 CXCR2 HSPA2 ZBTB32 CASP8 DES EPO CYFIP2

Column: mmc5.xlsx-Table_S7-Unnamed_9
Genes (16): MAP2K2 EDNRB PTPN6 NCKAP1 NRP2 CD38 MCM2 ST8SIA1 EIF1 TNFRSF1A ARNT FGF2 ANGPT1 VCAM1 CR2 HSPA1L

Column: mmc5.xlsx-Table_S7-Unnamed_10
Genes (16): CYLD HSPA1B MYBL2 MAPK1 PDCD1 MMP9 CSF2 LYVE1 KPNA1 CD27 CXCL5 ELMO2 PTGS2 EIF4A1 OSBPL1A CITED2

Column: mmc5.xlsx-Table_S7-Unnamed_11
Genes (17): PDE4B FCRL2 PROX1 LTBR FLT1 FPR1 CCN2 SIK1 E2F1 RNF31 CTLA4 STAT1 MAPK3 HSPA6 HIGD1A RHOA CXCR5

Column: mmc5.xlsx-Table_S7-Unnamed_12
Genes (15): PRKCZ TAB1 IRF6 PHLDA1 EAF2 CD70 SOX18 BLK HSPA4 VEGFA FPR2 ELAPOR1 ACTA2 FOS CETN3

Column: mmc5.xlsx-Table_S7-Unnamed_13
Genes (13): PLA2G4A JAM2 IFIT3 XIAP CDK2 PVALB HSP90AA1 FRAT2 JUN ROCK1 FN1 KDR DPP4

Column: mmc5.xlsx-Table_S7-Unnamed_14
Genes (14): EGFL6 GPR27 VEGFB COCH ICA1 HLA-DOB COL1A2 CDC42 PLK1 TRADD HSP90AB1 RAB27B IFIT2 EML4

Column: mmc5.xlsx-Table_S7-Unnamed_15
Genes (14): COL5A1 NCK2 ANGPT2 HLA-A TSHR SMPD3 BST2 RBMS3 ALK C5AR2 IFNA6 OSBPL10 MAN1A1 BUB1

Column: mmc5.xlsx-Table_S7-Unnamed_16
Genes (11): IKBKB PIK3R1 RNF125 IFNA8 HLA-B LDLRAD4 CD79A COL6A1 DUSP5 PRKACA RNASE2

Column: mmc5.xlsx-Table_S7-Unnamed_17
Genes (12): TMPRSS3 ACTB MS4A2 LRP8 HEY1 MMP3 EGR1 SPAG4 CLIP3 HLA-C PIK3R2 TNFRSF17

Column: mmc5.xlsx-Table_S7-Unnamed_18
Genes (12): PIK3R3 TAX1BP1 GATA3 HLA-F PAK3 BASP1 TOX CA9 ABCB4 RASGRP3 IRF1 IL22

Column: mmc5.xlsx-Table_S7-Unnamed_19
Genes (12): IRF3 BIRC5 HSP90AA1 HLA-G PIK3CA IGSF6 BLNK DGKI PNOC CXCR5 PRELP BIRC2

Column: mmc5.xlsx-Table_S7-Unnamed_20
Genes (12): MADD IFI6 GLDC PXN AMPD1 FBLN1 PIK3CD HLA-E SLC7A10 HK3 CDC25C CCL4

Column: mmc5.xlsx-Table_S7-Unnamed_21
Genes (11): DPP4 SMAD1 ITPR3 CDC7 USP4 PIK3CB MEF2C IRF5 COL6A3 HSPA5 VNN1

Column: mmc5.xlsx-Table_S7-Unnamed_22
Genes (11): CANX FES GGT1 POMT1 MEF2C CENPF NRP1 TNFAIP3 PTEN BST2 COL11A1

Column: mmc5.xlsx-Table_S7-Unnamed_23
Genes (10): TGFB3 PASK NPL NCF4 RBCK1 B2M CXCR6 XAF1 LRRN3 AKT1

Column: mmc5.xlsx-Table_S7-Unnamed_24
Genes (10): RSAD2 FZD2 MMP12 TRIB3 SYNGR3 TRAF2 MRTFB DHFR AKT2 PDIA3

Column: mmc5.xlsx-Table_S7-Unnamed_25
Genes (11): OASL CALR SPIB ATP9A GASK1B FLT1 MAP3K7 PTPN13 MFAP5 EVI5 AKT3

Column: mmc5.xlsx-Table_S7-Unnamed_26
Genes (11): MTOR TAPBP SMPD2 RNASEL BTG3 BCL11A MMP1 HNMT GSTA4 PASK AKT2

Column: mmc5.xlsx-Table_S7-Unnamed_27
Genes (10): HELLS TAP1 SLC15A3 PIK3R2 IFNA21 RPS6KB1 RIPK1 COL6A2 GNG7 KCNK5

Column: mmc5.xlsx-Table_S7-Unnamed_28
Genes (10): RPS6KB2 SPPL2A TAP2 IRF4 HBEGF TIMP1 CD4 CAV1 IL26 LDLRAD4

Column: mmc5.xlsx-Table_S7-Unnamed_29
Genes (11): CD8A COL4A1 NME8 USP21 LAIR2 HSPB1 SGCB CD72 CHUK HLA-F ZNF764

Column: mmc5.xlsx-Table_S7-Unnamed_30
Genes (9): CD8B FRMD4A IRF8 MICAL3 TGFB1 SHB IKBKB MAF RPS27A

Column: mmc5.xlsx-Table_S7-Unnamed_31
Genes (9): CRYBB1 BCL11A MAPK14 IFITM3 MYO6 LUM UBC IKBKG CD8B2

Column: mmc5.xlsx-Table_S7-Unnamed_32
Genes (9): NFKBIA KIR3DL2 ADAM17 SIRPG LGALS9 IFNAR1 BACH2 WASF1 HRH1

Column: mmc5.xlsx-Table_S7-Unnamed_33
Genes (9): PTGS2 OTULIN THADA NFKBIB IFNA5 KIR3DL1 IGL WNT5B VEGFA

Column: mmc5.xlsx-Table_S7-Unnamed_34
Genes (8): BAG4 IFNA16 TGFB2 NFKBIE KIR3DL3 THADA CCR9 MAPKAPK3

Column: mmc5.xlsx-Table_S7-Unnamed_35
Genes (7): NFKB1 IFIT5 KIR2DL2 MAGEH1 NCF2 TAB3 QRSL1

Column: mmc5.xlsx-Table_S7-Unnamed_36
Genes (7): B3GAT1 KIR2DL1 RELA DTNB FADD MX1 AKT3

Column: mmc5.xlsx-Table_S7-Unnamed_37
Genes (7): IFNAR2 KIR2DL3 UBB HLA-DQA1 MAF NRP2 IFNG

Column: mmc5.xlsx-Table_S7-Unnamed_38
Genes (7): IFNGR1 KIR2DL4 SHARPIN MAPKAP1 SH3TC1 ADAR SCN3A

Column: mmc5.xlsx-Table_S7-Unnamed_39
Genes (7): H4C12 PGF TNF QRSL1 KIR2DL5A IFNGR2 JAK1

Column: mmc5.xlsx-Table_S7-Unnamed_40
Genes (7): GBP2 JAK1 STK39 RACK1 KLRC1 SLC15A2 PTK2B

Column: mmc5.xlsx-Table_S7-Unnamed_41
Genes (5): KLRC2 PIK3CA CHUK JAK2 ABCE1

Column: mmc5.xlsx-Table_S7-Unnamed_42
Genes (5): KLRC3 IFI27 ITPR2 UBA52 STAT1

Column: mmc5.xlsx-Table_S7-Unnamed_43
Genes (5): STAT3 KLRC4 IRF2 OTUD7B NCKAP1L

Column: mmc5.xlsx-Table_S7-Unnamed_44
Genes (5): STAT2 TLR2 IKBKG KLRD1 PLCG1

Column: mmc6.pdf-0-KMT2C
Genes (41): IDH2 SPEN PTPRD ARID1A TSC2 TAL1 MSH3 TRRAP DNMT3A ATM PTPRC STAT3 SMARCA4 ITPR3 APC2 KMT2A SETBP1 IKBKB TP53 MSH2 CIC YEATS2 NCOR2 CIITA NOTCH1 PLCG1 TET3 LRP1B ARID1B REV3L SOCS1 ARID2 PTPN13 ZEB1 CARD11 PDCD1 NOTCH2 STAT5B FYN CCND3 KMT2D
